Source: Rummagene, which extracts columns of genes from supplementary tables. Genes are given as human symbols even where the study used another organism, and not in the table's order.

Genes (6): ABCG5, TBXT, APOB, LDLR, ABCG8, APOE
Column: 40246_2025_769_MOESM1_ESM.docx-0-VUS_2; 40246_2025_769_MOESM1_ESM.docx-0-VUS_3

Genes (5): LDLRAP1, APOE, LDLR, APOB, TBXT
Column: 40246_2025_769_MOESM1_ESM.docx-1-VUS_2

Genes (6): TBXT, APOB, LDLRAP1, CTSG, LDLR, APOE
Column: 40246_2025_769_MOESM1_ESM.docx-1-VUS_3

Paper: PMC12167582
